Paper: PMC10862876
Gene lists read by software from the paper's tables and supplementary files (Rummagene). Names were converted to human gene symbols, whatever the organism studied; row order is not kept.

Column: media-1.pdf-0-Target
Genes (12): MAP1LC3A, ATG7, TNKS, AXIN1, CASC3, THY1, ACTB, BLZF1, PEX14, PEX5, GAPDH, ABCD3
